Source: Rummagene, which extracts columns of genes from supplementary tables. Genes are given as human symbols even where the study used another organism, and not in the table's order.

Genes (9): ACTB, CDK4, CDX2, DAB2, NANOG, POU5F1, SOX17, SOX2, TEAD4
Column: CPR-55-e13313-s001.docx-2-Primer
Caption: effects. DNA oligonucleotides carrying the target sequences were constructed by adding PAM sequences (Table **S1**)  Table S1 Primers used in this study. Table S2 List of antibodies. Table S3 Oligonucleotide sequences used in quantitative PCR  Click here for additional data file

Paper: PMC9628253
